Paper: PMC7804110
Source: Rummagene, which extracts columns of genes from supplementary tables. Genes are given as human symbols even where the study used another organism, and not in the table's order.

Column: 41598_2020_79424_MOESM1_ESM.docx-8-Unnamed_1
Caption: GCL, IPL, INL, ONL, and IS/OS were grouped by age (represented by 5- or **1**)  Supplementary Tables
Genes (6): C4A C6 C2 C7 C5 C3

Column: 41598_2020_79424_MOESM1_ESM.docx-9-Unnamed_1
Caption: GCL, IPL, INL, ONL, and IS/OS were grouped by age (represented by 5- or **1**)  Supplementary Tables
Genes (7): C3 CFTR C7 C4A C2 C6 C5
